Source: Rummagene, which extracts columns of genes from supplementary tables. Genes are given as human symbols even where the study used another organism, and not in the table's order.

Genes (11): ANKRD12, CITED2, CLK3, DLG2, KLHL14, LDB1, MIF, RORA, SENP3, SPOCK1, TIAL1
Column: gkp1205.nxml--Gene
Caption: motifs (Supplementary Table S7). Among them, 12 corresponded to sites within potential HIF targets (**Table 2**)  SNP mapping to RCGTG motifs within potential HIF-targetsMIFFLJ23834LDB1RORASPOCK1KLHL14TIAL1ANKRD12DLG2CITED2SENP3CLK3

Genes (213): ABCB6, ACVR1B, ADCY5, ADM, AHNAK, AMOTL2, ANKRD12, AP3S1, APLP1, APOLD1, ARK2C, ATF4, AVPI1, BARX2, BBC3, BCAR1, BCKDHA, BCL2L11, BCL6, BCOR, BMP2, BMPR2, BNIP3, BNIP3L, BRD10, BRSK2, BTG1, CA9, CAV1, CCNL1, CDH22, CDKN1B, CHST8, CHSY1, CITED2, CLK3, COL26A1, COX4I2, CXCR4, DARS1, DDIT4, DDN, DDR1, DDX4, DLL4, DPCD, DSCAML1, DTNA, DUSP1, DYSF, EDN1, EFNA3, EGFR, EGLN1, EGLN3, EGR2, ELF3, ELOVL4, ENO1, ERO1A, FAM107B, FBL, FBXO42, FGF11, FIBCD1, FNIP1, FOXD1, FOXN4, FOXO3, GADD45B, GAPDH, GBE1, GJA1, GNAI1, GPR25, GPT2, GRAMD1C, GYS1, HIVEP2, HK1, HK2, HOMER1, HOXA11, HOXA4, HUWE1, ID2, IER5L, IGF1R, IGFBP3, IGFBP5, IL1RAP, IRF1, JMY, JUNB, KCNG3, KIAA2013, KLF10, KLF4, KLF6, KLF7, KLHDC3, LDB1, LDHA, LOX, MAFF, MDGA2, MEGF6, MIF, MINDY2, MKNK2, MNT, MTCH2, MTTP, MXI1, NEGR1, NFIL3, NR4A3, NRN1, NRXN2, NXPH1, OXSR1, P4HA1, P4HA2, PAG1, PAPPA, PCOLCE2, PCYT1B, PDGFB, PDK3, PEBP4, PFKFB3, PFKP, PGAM1, PGK1, PHACTR3, PHF20, PHF21A, PIM1, PIM2, PINX1, PKM, PLCH2, PLEKHA2, PLOD1, PLOD2, PLXND1, PNRC1, PPME1, PPP1R3C, PPP1R9A, PSD3, PTBP2, PTPRR, RAP2B, RASSF1, RCOR1, RCOR2, RHOBTB1, RLF, RORA, RORC, RRAGD, RSBN1, RYBP, SCN1A, SEC24A, SERGEF, SERPINE1, SFXN3, SHB, SIAH2, SLC25A36, SLC2A1, SLC38A3, SLCO5A1, SMAD7, SPOCK1, SPRY1, SRSF5, ST6GAL1, STC1, STC2, SYT5, TAFA5, TBK1, TCEAL3, TCEAL7, TEF, TEX264, TFAP2B, THRB, TMEM45A, TNFAIP3, TPD52, TRPC1, TSC22D3, UGP2, UVRAG, VAPA, VEGFA, VEGFB, WEE1, XPNPEP1, YEATS2, YPEL5, ZBTB25, ZC3H6, ZDHHC9, ZFX, ZFY, ZIC4, ZNF292, ZNF653
Column: gkp1205_nar-02395-s-2009-File007.xls-VI_Targets-Unnamed_1; gkp1205_nar-02395-s-2009-File007.xls-VIII_ComparisonRef51-Supplementary_Table_VIII_Common_HIF-targets_indentified_in_the_present_study_and_in_reference_51
Caption: [Supplementary Data]

Genes (129): ABCG1, ACTC1, ACVRL1, AFF1, AKT2, ANKRD12, ARF1, ARX, ASXL3, BAHD1, BNC2, C8A, CACNA1A, CASZ1, CDH13, CDK16, CDK19, CELSR1, CHMP2A, CITED2, CLK3, COL11A2, CORO1C, CTBP2, CUL3, CYP1B1, CYRIA, DAB2IP, DCN, DES, DIXDC1, DLEU7, DLG2, DMXL2, DNM3, EDNRB, EPB41L3, EPHB1, ERGIC1, FGF13, GALNT10, GATAD2A, GK, GPX7, GRIA2, HCN1, HNRNPA2B1, ILDR1, IPO9, IQCH, IRF6, KCNC1, KCNC4, KCNMA1, KCNS3, KIAA1958, KIFAP3, KIRREL3, KLHL14, LDB1, MAML2, MAP1A, MAP4K4, MAST1, MCTP1, MFHAS1, MIF, MMP13, MORF4L1, MTMR12, MYB, NBL1, NDP, NDRG3, NEDD4L, NPAS3, NPTN, NR3C1, PABPC1, PANK1, PAX2, PAX6, PCOLCE, PGRMC2, PLD5, PLEKHA7, PPP2R2B, PTCH2, PTEN, PUS7, PXN, RANGAP1, RCOR3, ROR1, RORA, RTN4R, SEMA5A, SENP3, SERPINB5, SHC1, SHF, SLC1A3, SLIT2, SLIT3, SMOC1, SOCS1, SORCS3, SOX12, SOX6, SPOCK1, STX8, TACC2, TBX15, TFEB, TIAL1, TJP1, TM9SF4, TNS1, TPM2, TTC7B, UBE2Q1, UPF2, WDR1, WIZ, ZBTB20, ZFP91, ZNF521, ZNF536, ZNF593
Column: gkp1205_nar-02395-s-2009-File007.xls-VII_SNPs-Unnamed_4
Caption: [Supplementary Data]

Paper: PMC2853119
